Gene lists read by software from the paper's tables and supplementary files (Rummagene). Names were converted to human gene symbols, whatever the organism studied; row order is not kept.

Genes (5): IL11, IL17A, IL10, IL13, IL27
Column: ijo-68-02-05830.nxml-Table_I-Cytokines

Paper: PMC12716909
